Paper: PMC7833927
Source: Rummagene, which extracts columns of genes from supplementary tables. Genes are given as human symbols even where the study used another organism, and not in the table's order.

Column: mmc2.xlsx-Table_S1A-Table_S1A_-_Huh-7_5_33C_NL63_metazscore; mmc2.xlsx-Table_S1B-Table_S1B_-_Huh-7_5_33C_OC43_metazscore; mmc2.xlsx-Table_S1C-Table_S1C_-_Huh-7_5_33C_SARS2_metazscore; mmc2.xlsx-Table_S1D-Table_S1D_-_Huh-7_5_37C_229E_metazscore; mmc2.xlsx-Table_S1E-Table_S1E_-_Huh-7_5_37C_SARS2_metazscore; and 3 more
Caption: significantly influenced SARS-CoV-2-induced cell death at 33°C and 37°C, respectively (Figures 1C and 1D; **Tables S1**)  Table S1. CRISPR screen results, related to Figures 1 and 2(A) Huh-7.5 33°C HCoV-NL63 meta-Z score. (B) Huh-7.5 33°C HCoV-OC43 meta-Z score. (C) Huh-7.5 33°C SARS-CoV-2 meta-Z score. (D) Huh-7.5 37°C HCoV-229E meta-Z score. (E) Huh-7.5 37°C SARS-CoV-2 meta-Z score. (F) mle plasmid gene summary. (G) mle plasmid sgrna summary
Genes (363): AAMP AAR2 AASS AATF ABCC1 ACAD9 ACADM ACSL3 ADAM9 ADAMTS1 AGPS AKAP8 AKAP8L AKAP9 ALG11 ALG5 ALG8 ANAPC5 ANO6 AP2A2 AP2M1 AP3B1 ARF6 ARL6IP6 ATE1 ATP13A3 ATP1B1 ATP5MF ATP5MG ATP6AP1 ATP6V1A BAG5 BCKDK BCS1L BRD2 BRD4 BZW2 C1orf50 CCDC86 CDC20 CDK5RAP2 CENPF CEP112 CEP135 CEP250 CEP350 CEP43 CEP68 CHMP2A CHPF CHPF2 CISD3 CIT CLCC1 CLIP4 CNTRL COL6A1 COLGALT1 COMT COQ8B CRTC3 CSDE1 CSNK2A2 CSNK2B CUL2 CWC27 CYB5B CYB5R3 DCAF7 DCAKD DCTPP1 DDX10 DDX21 DNAJC11 DNAJC19 DNMT1 DPH5 DPY19L1 DYNC1H1 ECSIT EDEM3 EIF4E2 EIF4H ELOB ELOC EMC1 ERC1 ERGIC1 ERLEC1 ERMP1 ERO1B ERP44 ETFA EXOSC2 EXOSC3 EXOSC5 EXOSC8 F2RL1 FAM162A FAM8A1 FAR2 FASTKD5 FBL FBLN5 FBN1 FBN2 FBXL12 FKBP10 FKBP15 FKBP7 FOXRED2 FYCO1 G3BP1 G3BP2 GCC1 GCC2 GDF15 GFER GGCX GGH GHITM GIGYF2 GLA GNB1 GNG5 GOLGA2 GOLGA3 GOLGA7 GOLGB1 GORASP1 GPAA1 GPX1 GRIPAP1 GRPEL1 GTF2F2 GUK1 HAUS5 HDAC2 HEATR3 HECTD1 HMOX1 HOOK1 HS2ST1 HS6ST2 HSBP1 HYOU1 IDE IL17RA IMPDH2 INHBE INTS4 ITGB1 JAKMIP1 KAT8 LARP1 LARP4B LARP7 LMAN2 LOX MAP7D1 MARK1 MARK2 MARK3 MAT2B MDN1 MEPCE MFGE8 MIB1 MIPOL1 MOGS MOV10 MPHOSPH10 MRPS2 MRPS25 MRPS27 MRPS5 MTARC1 MTCH1 MYCBP2 NARS2 NAT14 NCAPG NDFIP2 NDUFAF1 NDUFAF2 NDUFB9 NEK9 NEU1 NGDN NGLY1 NHERF1 NIN NINL NLRX1 NOL10 NOM1 NPC2 NPTX1 NSD2 NUP210 NUP214 NUP54 NUP58 NUP62 NUP88 NUP98 NUTF2 OS9 PABPC1 PABPC4 PCF11 PCNT PCSK6 PDE4DIP PDZD11 PIGO PIGS PITRM1 PKP2 PLAT PLD3 PLEKHA5 PLEKHF2 PLOD2 PMPCA PMPCB POFUT1 POGLUT2 POGLUT3 POLA1 POLA2 POR PPIL3 PPT1 PRIM1 PRIM2 PRKACA PRKAR2A PRKAR2B PRRC2B PSMA3 PSMD4 PSMD8 PTBP2 PTGES2 PUSL1 PVR QSOX2 RAB10 RAB14 RAB18 RAB1A RAB2A RAB5C RAB7A RAB8A RAE1 RALA RAP1GDS1 RBM28 RBM41 RBX1 RDX REEP5 REEP6 RETREG3 RHOA RIPK1 RNF41 RPL11 RPL15 RPL27A RPL36 RPL6 RPS8 RRP9 RTN4 SAAL1 SAP18 SART3 SBNO1 SCAP SCARB1 SCCPDH SDF2 SELENOS SEPSECS SIGMAR1 SIL1 SIRT5 SLC25A21 SLC27A2 SLC30A6 SLC30A7 SLC30A9 SLC35B1 SLC44A2 SLU7 SMC6 SMOC1 SNIP1 SNRPD1 SPART SRP19 SRP54 SRP72 STC2 STOM STOML2 SUN2 SUPT16H TAF1C TAPT1 TARS2 TBCA TBK1 TBKBP1 TCF12 THTPA TIMM10 TIMM10B TIMM29 TIMM8B TIMM9 TLE1 TLE3 TLE5 TM2D3 TMED5 TMEM39B TMEM97 TOMM70 TOR1A TOR1AIP1 TPT1 TRAPPC1 TRIM59 TRMT1 TSEN54 TSLIG3A TUBGCP2 TUBGCP3 TYSND1 UBAP2 UBAP2L UBXN8 UGGT2 UPF1 USP13 USP54 VPS11 VPS39 WASHC4 WDR18 WFS1 YIF1A ZBTB35 ZC3H18 ZC3H7A ZDHHC5 ZNF318 ZNF503 ZYG11B
